Paper: PMC3638713 (part 2 of 31)
Gene lists read by software from the paper's tables and supplementary files (Rummagene). Names were converted to human gene symbols, whatever the organism studied; row order is not kept.

Column: OTT-6-447-S4.xml.xls-t-test_p-value_threshold_0_01-Unnamed_24
Caption: Health. The fold changes of genes that were upregulated in cancer are also reported (**Supplementary Table 4**)  The fold change of genes that were upregulated in cancer
Genes (1158): AHDC1, EBP, TMEM144, TCP11L2, KCNJ5, CTRB2, PLK3, S100A11, PACC1, NUP133, PTPN2, DPY30, NIPAL1, ZNF75A, PDPK1, STS, DEFB103A, MT-CO1, PSPC1, CEMIP, CDH11, ADAMTSL1, NKD1, PDE10A, CCDC117, MORN1, POLR3G, MOG, NCR1, ARHGEF7, C8G, TGIF2LY, CAMK2A, NCS1, GOLGA6L2, BARD1, ALG14, OR5P2, KMT2C, RAC1, MORN5, OSBPL8, WDR93, FERRY3, SAP30L, SWT1, NKX2-5, CCDC150, L3MBTL1, IFNA1, IRF5, H4C4, PDE4DIP, ARSB, RMND5A, IL27RA, SAMD10, HBM, RIMKLA, RSF1, LYST, OR12D3, EVPLL, SMARCD3, TAGAP, CEP63, ZWILCH, CABP4, ZDHHC18, POLR3B, KMT2A, CPNE6, HGF, TMLHE, PHAF1, OR4F3, SIAE, PLEKHA2, PTK7, SMIM7, MEF2C, CELSR1, INHBA, ZNF518A, TM2D1, ZNF718, ZNF486, AHNAK, F5, LYG1, PHIP, PF4, RRP12, CAMK1G, CREM, RNASEH2B, ZNF785, BAGE5, ABI1, PEX14, CYP3A43, HIF3A, PHACTR1, OPCML, KIAA1328, TACR3, SLC8A1, PPM1F, LARP4B, CLIP1, IRAK3, TTLL10, CSGALNACT2, ATP11A, FMN1, CBARP, NTRK3, HS6ST3, SPRR3, BTRC, SYNJ2BP, SNX24, SPECC1, COL4A3, RNGTT, CSMD2, RNF157, TGM2, SENP5, KRT82, GLRA2, CCL20, MTDH, CPA2, SALL4, RBP4, SLC1A6, VWA3B, HBE1, HTR3A, SIRAL1, PLAA, HNF4A, FANCC, SREBF2, EVI5L, ATF5, NOL4, MBP, PPP1R3F, ZNF354C, SULT1B1, PIP4K2B, SYN1, HOXA11, JTB, GLS, MYOM1, FAT3, DYRK2, POP4, FAM24A, ZNF770, MAP2K7, CAST, ZNF280A, IGFL1, DENND11, SPAM1, TRIM36, SAG, EMID1, SRGAP3, NLGN2, CCDC172, HERC1, ITGB1BP2, VWA1, RFX5, HRH3, TGM1, GREB1L, TRDN, TMEM200C, PECAM1, MAPK15, PDE12, PPM1L, CIMIP1, KMO, TPGS2, FBXL18, MT1E, DNAI4, GABRR3, KRTAP9-4, AGPAT3, TNFRSF13C, OGT, DCAF1, PUS10, CAMK2G, RC3H1, SPANXC, DENND1B, ENTPD4, HAS3, TMEM171, PTEN, POLDIP3, KRT34, PIEZO2, SIGLEC7, USP33, TBL2, ADPRH, NCKIPSD, NODAL, TRIM11, NT5C1B, ZC4H2, EIF4A2, C11orf58, ATXN3, HOXB13, RAB3IP, DEFB118, WNT1, TRPM7, MAT2B, PRCD, ENOX2, PIP5K1A, PHACTR2, KCTD17, SPHK2, UTP18, SP2, CNOT4, MAGIX, H2AX, KSR1, DCHS2, IKZF3, CLTA, SCNN1G, LMLN, GEN1, ANKH, PHLDA2, LYNX1, MEGF6, ABHD12B, P2RX6, ZFP28, NLGN3, CAMK4, SHPK, GAD2, IL12RB1, HNRNPD, CLPB, METTL27, SYNJ2, LMOD3, PTGIS, ANXA10, SRSF12, PROCA1, DNAJB5, PAX3, GUCA1B, MRPL35, NEK3, MAPKBP1, CACNA1I, PROSER3, BHLHE23, SLC35F6, MYO19, DFFA, HHEX, NF1, ASTN2, PLXDC1, TRO, EXOC5, C19orf47, KRTAP4-2, VWA8, PAPOLB, TDRKH, ELOA, STYXL1, SHISAL1, HFE, SEC14L5, SPTBN1, FOXN3, SOX6, MYCBP, GARIN3, TMEM252, TCF3, PPP1R14D, UBE3B, SLC4A5, STUM, TULP2, A2ML1, IFNAR2, SEC22C, CCDC57, RBM39, CA5A, FGA, WASF2, CACUL1, ACER3, FBXO9, TNFAIP3, RIPPLY3, TSSK2, HLA-DOB, PDGFRA, SLC12A6, AGMAT, RP2, SPP1, IGL, KCNN1, MYOD1, ADGRA1, TRD, MOB1A, HMX2, ACRBP, SSX4B, ABCB11, TAS2R1, CLP1, NOP16, CLEC4D, CDKL1, COL9A1, PNLIPRP1, CLCNKB, PPARA, RFPL2, CCKAR, FRMPD3, AZI2, PHF20L1, CHRNA1, HS2ST1, S100B, ICMT, CD5, P2RX1, NRP2, CLCNKA, CASP3, ANKRD20A1, TRAPPC13, EME1, PANX2, SMYD1, DCAF15, ST8SIA2, RASL11B, HIPK2, TACSTD2, TMEM242, SNX25, SLC12A3, CCDC39, CCDC28B, ZNF547, RHBDL3, C5orf34, KLHL29, HTT, SLC36A1, MTAP, AKR1E2, HNRNPLL, ITLN1, IKZF5, ARID3B, RARB, SLC15A1, CEP170, SPTAN1, PYGB, MMP28, PIK3C3, TMEM74B, KIAA1549, KIF1A, ZNF672, TMEM72, SCN10A, PTBP3, TFEC, NIPAL4, PTPRO, THAP6, FHL5, BMP8A, PLEKHG7, ALDH7A1, CLCN4, KIF3C, NKX3-2, TRPC3, VWF, IQCH, WNT11, TASOR2, TXNDC2, DNAAF8, ADCY7, ABI2, DDX28, OSCAR, RGR, BAGE3, STAG3, SLC12A4, MPZL1, BBS9, BRD7, RNF40, DMBX1, HIRIP3, TPI1, OVGP1, UTP4, RASSF8, MRPL51, FNDC7, ANKRD44, LIMD1, IPO9, RBM45, DNASE1L3, RDH11, GAPDH, ERI1, ARPC2, COMMD10, FCRL2, RIC1, BCL2L13, CKAP2L, SLC68A1, SYDE2, ERC1, OPA1, OXT, TOLLIP, DDX6, ITFG2, SLC66A1, PLAGL2, HEXD, SLC2A13, PTOV1, ELAVL3, ARL5B, CCL11, ABHD2, MAGEB2, ERGIC3, CAMKMT, CENPN, KCNG3, KLHL6, MYOCD, BCL2L15, UROC1, MAGOHB, DNAJC5B, GPSM2, SLC6A6, KRTAP8-1, CACNA1E, MPRIP, MBNL1, MIMS1, WAS, MYO3A, SEZ6L, DOC2A, DPY19L1, PEX26, PDE4D, CATSPER1, BMP7, MTMR8, ZNF226, HABP2, ZNF681, OR5J2, LIFR, TMEM14B, IL9R, OR51E2, SPATA22, PNO1, ATRNL1, NOBOX, ATP13A4, LRATD1, FFAR4, SLC9B1, LTAP1, UBE2W, RFESD, EDN1, GTSF1L, APOA4, SYPL2, SLC17A9, CENPL, MLANA, ZDHHC13, FBXO2, UTP23, UBQLN4, PSMA7, GID4, SLC23A2, USP13, GPR31, SOFU1, FRMD8, POLR2B, SMG1, GCFC2, CD1A, RDX, KCNMB2, FGF5, RAB32, DEFB125, ERFE, DLEC1, FAM76A, SNRPD1, SERPINB11, FLACC1, THPO, CHM, ART1, TADA2A, IQCK, HTR2B, COL26A1, RNFT1, TMOD4, ADCY2, CORIN, BAGE, SOS2, CCSAP, CYP1A2, SAP30, BMAL2, OR4F16, WDPCP, BLTP3B, TBL1X, GRIK3, GALNT12, GLIS1, DENND6B, PEAK1, ERCC4, SPOCD1, TMEM151B, SLC25A31, CADPS, CCDC124, DNAJA4, DYNLT2, DENND2C, STRA6, NFAM1, CLIP4, SCARF1, SOCS4, ATOH8, ISY1, SSTR1, DSTYK, CNST, MC3R, RTP3, SPART, NUP214, SPAG11A, KCNJ14, USP25, FLI1, DTD1, WDR62, MUC5AC, GAPVD1, CIITA, MAP3K2, NUDT17, GPR19, SLC14A2, PAK1, ZIC4, TTC9, H6PD, DEFB126, SLC7A2, FAM76B, GNL1, ACSF3, KIAA1586, UBE2F, PADI2, HECW1, TXNRD2, ALG1, ZSCAN30, TEPSIN, TEX36, OPTC, HRH4, MGAT3, PTPRR, VN1R1, CRISP1, BRF1, TRAF3IP3, ANAPC11, HTR4, TERB2, DNAJC13, UBE2J1, PPP2R3C, SCGB1C1, LHX3, LIMS3, UGGT1, AVPR1A, IRAK1, MAP3K10, CYBA, PHF6, MMD2, KCND3, DDN, CCNB2, PDZRN3, GARIN5A, EXOC3L1, HMGA2, B3GNT7, ANGPT1, LINS1, UNC5C, DESI2, MCF2L, KLK12, HBQ1, RPUSD3, KIR2DS1, SLC25A51, MALT1, SLC47A2, SRGAP2C, OR5V1, CHRNB2, PTCH1, KLHL41, MED13, MRAP, CDC50B, SELENOH, ANK1, SMYD4, LMCD1, CASK, ITGA9, SMG9, GRIN2A, CASP12, NFRKB, STK3, CNBD1, SLC45A3, ADO, MGAT5B, FHAD1, LRIT1, TSPAN2, RNASE1, DLGAP2, INCENP, DLG5, ARHGAP22, PLEKHA8, ANKRD55, SCN9A, KRABD5, TXNL4B, PSMD6, SMC5, MAF, DLL3, PAICS, CBY2, GNL3L, SIN3B, GRM6, GOLT1B, CFAP299, PTPRC, STMP1, LCNL1, IGFL2, PCDHAC1, PVR, CD101, MTSS1, RHEB, UNKL, SLC35G4, TMEM143, NAA11, TRPV1, EFR3B, PLXNA3, PBX2, ESRRB, XIAP, MIA2, RORA, MISO1, SMARCB1, GMPS, EPHA1, NAB1, IFT81, LNP1, UBE3C, CRTAC1, PEX5L, ACTN2, NOS2, PGK1, LTB4R, CATSPERT, ITSN1, LRRC43, KIF25, CYP19A1, OR4F29, CYLD, FEM1A, AGO3, AP4E1, NHSL1, RFX4, NEFL, ATM, IGDCC3, HOXD10, OAZ3, ATP13A5, FGF4, PRG3, CPO, ACOT11, RNF207, INPP4A, RNF187, TAS2R9, CALCRL, ZNF395, HELZ2, SAMD4A, NFATC1, KRT73, GADD45GIP1, AXIN2, RARS2, CNNM2, CDC25A, PRB1, DKK2, TRIM59, SPIRE2, NMRK2, MATN1, PLAUR, SRC, PLA2G4D, CAPN13, CATSPER3, FOLH1, OR8D1, CD86, HNF1B, PRDM11, GABPA, PRDX4, RHOB, CCL7, RTL9, SLC25A42, COL4A6, PITX1, ZNF576, EPS8L3, CDCA2, PPP2R5E, USP46, SDS, KATNAL2, KIF13A, CYP2W1, DLGAP1, HORMAD2, ZP1, VPS13B, CDK13, MERTK, TLR6, MYT1, PIGZ, LRCH1, CEP89, TSC22D1, PRKCA, HSFY1, PDE4C, BMP10, GABRR1, ABHD10, FBXO24, SLC60A1, CLPS, STMN4, ANKUB1, TAF1, SYNGR3, THNSL2, NRDE2, ARL2BP, FOXP2, NCR2, ZSCAN32, CAPN10, TNFRSF10A, CPA4, SHLD1, MTMR10, ASCC3, PGLS, CSH1, ANGEL1, VN1R5, KLHL11, SLC22A14, THOC7, SOX5, APOB, DUSP9, MYLK3, SH2D3C, TMEM255B, FUCA1, CA14, NUP54, CPXCR1, MFAP3L, SRP72, CDCP1, KCNK4, BCL2L14, GMNC, LAIR2, LANCL1, UHMK1, PLOD2, SMAD4, IFNA13, UCN3, NPY, CTXN3, MEMO1, MCU, TEX14, DDX3Y, USP49, GPR15, LHX8, SLC2A11, TMEM106B, ME2, USP51, CCDC7, DAPP1, SLC6A17, GABRA4, NFATC3, HCN4, WIPF3, MMP24, PPM1N, ITPR3, MINAR1, SLC7A11, DIAPH3, FAM167A, FSD1L, TRIM10, ZNF80, MAL, ZNF391, REG3G, RFLNB, TBC1D25, RAPSN, SPATA31F1, KIR3DL2, VEPH1, ERN1, MYOZ3, SLC19A1, TRMT1, BICD1, ATE1, RAB3GAP2, AQP8, GLP1R, WDR38, KNDC1, AQP12B, LCN8, ITGAD, KIR2DS3, CFAP74, GNRH2, ADAM23, BTN2A2, GXYLT1, TDP1, ST6GAL1, SPRING1, C20orf202, LRRC36, CRYGC, GPR156, MST1, DGLUCY, SHOX2, ZBTB37, PDE7A, SLC29A2, ZNF875, CLPX, IL5RA, UVSSA, GPR82, LEKR1, SGTB, ARID1A, TMEM161B, DLGAP4, DNAH3, RNMT, KCNAB1, CR1L, ZSCAN5A, FUNDC2, CMIP, DNAJC6, YIF1B, PCYT1A, HSFY2, TRAPPC11, M6PR, LHX9, MRPL38, VN1R3, LRTM3, ZMYM3, TTC3, RBIS, PUSL1, FKBP11, ATRX, CFAP221, SLC25A27, GCSAM, GABRG3, IFT140, LMO1, EFCAB11, PCDH17, CYP27B1, NT5DC4, CCDC141, SLC25A14, CACNG8, UBE3A, WNT3, LAMA3, LATS1, SPAG9, TRIM42, ZBED5, ZFTA, TRPM2, PTTG2, PPAT, MAPRE2, SYDE1, STAC, KIF6, NDUFB7, FCER1A, SH3RF2, TMEM92, TEKT2, AK9, FKBP6, ARHGDIA, ARF1, EGFR, KANK1, ACAD10, TSPAN16, KIR3DL1, KLF12, PPP1R12C, OR4F21, AGO4, PDCD6, FOXK1, GNAT3, NUP205, MAU2, CYP4A11, AFAP1L1, NPEPL1, POU3F2, TCP10L, ITPKB, WFDC10B, COX10, ACSL6, PDE3A, PLCE1, TNNC1, EPHB2, TDRD10, E2F2, AQP12A, SRCAP, ITGB4, AKAP5, MIP, FUT6, ZFAND5, COQ8B, GNB4, DEFB119, USH1G, CRNN, IGF2BP1, CENPVL1, AURKB, OASL, TREML4, PLEKHG2, TYRO3, OR1Q1, QSOX2, KLF14, C6orf141, CPEB1, ADSS1, MTFR2, NLRP13, PHACTR3, SPATS1, ZNF93, CLIC5, SLC7A6, SETDB2, CCNB3, PRPF40A, DEFB103B, WDR4, PSG3, BCAP29, ENOPH1, ERCC8, SRRM2, ACVR2B, RBPMS2, AKAP13, STARD10, GDA, MUC3A, STK17B, SSX4, C21orf58, RASSF4, GALNT18, CAMSAP2, TMEM213, RSPH14, HBZ, TBX19, KCTD5, ZNF70, TASOR, SPEF2, ZNF804B, ESYT2, GABRD, ACRV1, C10orf53, ZNF705G, GSTT4, FOXA2, SCAI, ZNF438, MAGEB3, CSNK1G1, EMC7, HTATIP2, NAPEPLD, REN, ETNK1, DEAF1, GPLD1, RPL13, AMZ1, CASP10, FNDC5, EML3, AGRP, PKP2, TAF6L, ASCL3, SLC35G5, MC4R

Column: OTT-6-447-S4.xml.xls-t-test_p-value_threshold_0_01-Unnamed_30
Caption: Health. The fold changes of genes that were upregulated in cancer are also reported (**Supplementary Table 4**)  The fold change of genes that were upregulated in cancer
Genes (498): ATP6V1F, STIP1, DLG3, RNF40, CLK2, SUMO1, RUVBL1, TIMM17B, KIF23, HOXC11, RAC3, SNRPC, SPINT1, LST1, LYSET, MACROH2A1, PSMD14, LILRB3, ENTPD1, TP53BP1, FUT8, CAND1, HPRT1, ORC5, KIF11, RNF114, BUB3, EIF4E, FEN1, DNAJC9, CEP350, MYO6, RANBP1, PCGF3, ARL1, VPS37C, FOXA1, POLR1G, PSMD2, ALCAM, RHEB, PKP3, TIMELESS, JTB, SEC24A, MAPK13, SEC23IP, APRT, EVI2A, COA1, SRP19, GALE, CHTOP, POLR2H, DKC1, TUBA3D, ARF1, ACP2, LSM4, CDKN3, STMN1, PEDS1-UBE2V1, URB2, MTX2, CCNB1, PSMC4, KRT18, CDK4, CLDN3, PAFAH1B3, RNASEH2A, AURKA, RAB27A, ZNF207, ATP2A2, LLGL2, ABI2, SNRPB, PPP2R5C, SMARCA5, KNTC1, CD46, APOBEC3B, SAMSN1, TNFSF13, RAB4A, SERPINE1, DDX21, NOLC1, SLC7A5, GTSE1, KHDC4, LSM7, AP1G2, STAT1, ATP6AP1, CYTH2, DNMT1, HLA-DRB1, KRT8, MAT2A, MGAT2, FDPS, PPP1CA, ARF5, BSCL2, KATNIP, AKT1, GUK1, EZR, HSPE1, VHL, CIB1, PPP1R11, LRRC41, HLA-A, ADNP, ADAM8, FOXK2, PNO1, VAMP8, PHC3, BGN, PRDM2, PROM2, ACOT7, NEK2, ADAM19, TMCO1, YIF1B, PPA2, COX8A, LRRFIP1, SMARCD2, HLA-DQB1, GPD2, PAK4, MAD2L1, ARPC3, F12, LY86, UTP25, SERP1, SLC35A2, DUS4L, SRSF7, ADAR, SRGN, EPRS1, CLDN4, MAST2, SLC20A1, PCLAF, ERI3, AAGAB, RAD51AP1, LPXN, EBNA1BP2, TK1, SFPQ, DAP3, PAXIP1, UBE2D1, TXNDC9, ABCF2, IER3IP1, BUB1, ADO, RNPEP, TMEM41B, SEC13, JMJD6, EFCAB14, PKM, DPM2, RANBP9, NOP56, RAB8A, PSMA1, STXBP2, ABCD3, KIF2C, PGK1, TMED2, SPATA2L, SMC4, PSMB4, SIK1, PHC2, ABHD3, ZWINT, UFD1, YAF2, PTTG1, GDE1, TYMP, HAX1, GSPT1, SRP54, UBE2I, SLCO2B1, PYCR1, TMEM147, EFNA1, TRAPPC3, RABIF, CCNB2, GINS1, CCT3, MST1R, CENPF, CASKIN1, APEX2, BIK, NOL7, PNP, MAPK1, RING1, CFL1, KIAA0753, SEL1L, IDH2, PSMD11, PAIP1, TMED9, PRKCZ, ELAVL1, PSD4, TBCE, TGIF1, JARID2, KNOP1, LIG1, XPNPEP1, NUP62, BUB1B, FTSJ1, CYP51A1, CSE1L, MT-CO2, GAPDH, CAPG, SSBP1, POLD4, PMF1, DNAL4, HDGF, COPA, SUSD6, DMXL2, MKRN1, FBXO28, HLA-DRB5, ILF2, PPAT, LRBA, IDI1, UBE2C, PSMB5, SRSF2, HLTF, CSK, PRPF4, CTSB, SAE1, TBCB, CD74, UBE2V1, CTNND1, APOC1, ERBB3, BIRC5, CLEC7A, KIF14, ZNF146, PBX1, CAPZA1, RPA3, NAPG, METTL1, SNRPD1, SOX4, MCFD2, SRPK2, MTX1, UBE2D3, FLAD1, PARN, IFI30, G3BP2, PGAM1, FLOT1, PPM1A, MTF2, FAM20B, LMNB1, CIT, SLC25A17, ZNF200, MYCBP, TUBA1B, CSNK1D, CYP27B1, MRPL49, CDR2, PRDX1, ACTL6A, NSUN5, MARCKSL1, STX3, P2RX4, TIMCC, RRM2, METTL13, LMAN1, PSMA6, CSTF2, TM9SF1, GNL3L, RUSC1, BAIAP2, XPO6, ABCE1, HAUS5, ARID1A, UBAP2L, MRPS14, TIMP1, FUBP1, PPIL4, CTSD, STAMBP, BANF1, ALG3, HMGB2, PLAUR, PLEKHA6, CD86, RNF19B, UBE2N, HOPX, H2AZ1, TMEM106C, SEC16A, PPM1H, HLA-DRB3, NUP153, GADD45B, TRIM14, GMFB, EEF1E1, CENPE, TMEM97, TRIM24, RCC1, ARHGEF16, PSMB2, CNKSR1, BRSK1, CCT7, ACTG1, CPSF6, CDC45, APH1A, CXCR4, AP1S1, XIAP, MED8, GLA, SMG7, CTBP2, SMN1, GPR183, LSM3, CTSH, RGL2, POLE2, GTF3C2, DHX15, RFX5, NFATC2IP, SPDEF, ALMS1, PIK3R2, MOB1A, GSTO1, TOR1B, CYB5R1, SQLE, SMC1A, VPS52, AKAP8, SRGAP2, TXNL4A, IDE, GABPB1, ZC3H12D, DHX9, CCP110, HNRNPC, DXO, PSMA5, LYPLA2, CCNA2, LGALS8, HNRNPA3, SRP72, HLA-DRB4, HDAC1, ACP1, PRPS2, IFT70A, SYNGR2, PPIH, GGPS1, AHCY, MAP7, ADAM9, HSPA8, YIPF6, TASOR, MCM2, TMBIM6, PEDS1, ATP6V0A2, SLC25A13, PARP1, GLRX3, APLP2, CDK7, ATP6V0E2, CNPY2, SNRPE, ACBD3, TTLL12, SMS, CCT6A, CTSS, SLC25A24, LILRA6, STIL, CDC42SE2, RPN2, CDC20, TUBA1C, SF3B4, BLM, SCAMP3, RAN, CCT5, AP2S1, PRCC, CNOT9, TNFSF12-TNFSF13, FAP, TOMM34, SIPA1L3, VOPP1, PCNA, PTBP1, GOT1, KPNA1, GRN, CYTIP, CCNE2, ITPA, PTPN12, ACOT8, POT1, GPR137B, MAZ, KDM2A, METTL6, PTPA, CASP3, NPRL3, SRSF9, TRIM27, KHDRBS1, P4HB, MBOAT7, YIF1A, RBM12, FCGR2A, PLK1, CTAGE9, PNN, LILRB4, SPINT2, LSM2, EVPL, NDUFC1, LAPTM5, TIMM17A, HNRNPA2B1, CDH11, DBF4, ISG20L2

Column: OTT-6-447-S4.xml.xls-t-test_p-value_threshold_0_01-Unnamed_38
Caption: Health. The fold changes of genes that were upregulated in cancer are also reported (**Supplementary Table 4**)  The fold change of genes that were upregulated in cancer
Genes (2139): BPIFB3, JHY, UNC5D, SMAD9, PYROXD1, MORN4, ANKRD39, ORC5, TMEM270, DYNC2LI1, LNPK, PRSS33, FNBP1L, EPHA7, WDPCP, ASNS, SLC16A7, ARL5A, MAL2, BAGE, REEP3, SLC25A22, MMP13, RNF121, AGBL2, HOXC12, ZNF174, PERP, CTTNBP2NL, GPD1, GPR3, POLD2, EFNB2, HBEGF, STPG4, EXT1, GSTA5, SPR, COL4A1, ETV5, UBQLN1, HMGN1, TMC2, RBBP8NL, SCYL2, TPD52L1, DOK4, TMEM237, ZNF718, SLC23A2, ACOT13, P4HA1, KRT18, C17orf67, ERRFI1, PAGE2, SPIN3, CRTC3, OGDHL, CXADR, LRRC23, CERS6, AFF4, SYT11, SLC25A12, ZBED8L, RRP15, RTL5, ADAMTS12, FBXO2, ASPH, DPP10, RPL39L, DOLPP1, ZSCAN25, BHLHE41, NMRAL1, RALA, ZNF276, FRMD6, TBC1D9, YTHDF3, NECTIN2, AREG, TBCK, DRD5, PHGDH, ZNF395, ANGPTL5, TYW2, ZNF283, KIF21A, OBSCN, CADM1, DESI2, ZSCAN9, UCK2, TMC7, SLC13A1, SSR1, ZNF670, DDX59, XPO4, LARS1, ADAMTS6, MTRR, LAD1, NUPR1, PSD3, KCNG1, PCCB, RBMXL2, OTOR, EDN2, ECE2, HEATR6, METTL16, TRMT44, SURF4, CBR3, CLDN1, NFIX, ACADSB, SCN10A, SOCS7, ENC1, CUL4A, IFIT1, UTP15, LRRC42, SMIM12, PTP4A1, DLG3, TXNDC9, AHSA1, CNPY3, COL12A1, MEX3B, POLR2D, LIPC, RUNX1, BCAT1, TCHP, CREM, ARL14EP, MRPL49, HLA-DOA, OR10H4, KLC3, AXDND1, UBE2E3, HMGCS1, GPATCH4, TPRG1, LMNA, DAB2IP, FBXL12, TCF21, GPR161, AMMECR1L, ZNF79, HYLS1, CHMP1A, PRTFDC1, PRSS23, C19orf67, TSKU, LHCGR, BRWD1, NOLC1, USP18, PTPRK, SH3RF1, RRAS2, MYO1E, KIRREL1, PCDHAC2, GANAB, CEP83, KCNMB1, RBFOX2, LOXL4, DNAAF5, AUTS2, SHISAL2A, SGK2, SERHL2, DORIP1, GDF15, CCDC117, ZNF644, RAB25, CDCP1, LY6K, PRADC1, GCC2, CHAC1, TAS2R4, C8orf33, CDKN2A, DGCR6L, SPINK13, PREPL, TMEM169, YLPM1, PAPOLB, CEACAM5, ARHGAP28, CCDC68, ADNP, SOWAHC, SMYD3, ADAM9, RAI14, RINT1, ZNF322, PHLDB2, NUDCD3, FAM171B, CTNND1, NKAP, LECT2, PITPNM2, ZMYM3, KLRG2, MAK, LRRC58, MPP3, COPS8, UBE2Z, ZC2HC1A, NLK, FOXE1, SLAIN2, SCNN1D, TSR1, ABHD2, HABP4, FUNDC2, FBXW8, LGALS8, ATF3, ADAT1, AHNAK2, LRP11, FGF20, FLG, POLK, CES4A, ERG28, SPG11, COG6, LHX2, TTC4, PANK3, SGCD, UBA6, ANKEF1, TXLNG, FBXL15, YES1, ZBTB41, PPFIBP1, RP9, APBB2, SPACA9, ERCC3, EEA1, DTWD1, TJP2, F8, LARP4, LY6E, WDR20, HNRNPLL, ZDHHC20, ZBTB2, CNTNAP4, RBM34, ATXN2, CGA, ASB7, MACC1, MAGI1, PAICS, SCARB1, CDC14C, ARMC9, DNAJC17, ACBD3, MRE11, MET, ZNF566, BAG2, CCND1, MAPK8IP3, NR2C2, ACOT9, CSF3, ARL13B, SURF1, PLEKHG3, TMEM33, SETD6, ZDHHC16, GOSR2, ANKRD23, ADAM33, CDT1, TXNL4B, CXCL8, GJD4, RBBP7, NEDD4L, TMEM9, ANTXR1, ZMYM5, FAM135B, ME1, TAC1, PRMT5, RAB6A, JMY, ALKBH2, ZNF841, OTULIN, TNFRSF10D, FLAD1, GTF2I, PMS2, ANXA8L1, ADCK2, TMEM65, AVPI1, POLR1G, MLXIP, DKK3, ENAH, CUX1, COL8A2, OCIAD2, SCOC, ZNF593, FRMD5, RER1, TYW1, GM2A, MRPL15, TSPAN9, MROH8, COL11A1, ZC2HC1C, VDR, TMEM54, ACVR1, KLHL3, TMEM132B, KIR3DL2, EIF4B, PRRC1, ZBTB43, EPGN, EDARADD, SLC39A10, FERMT1, ZNF12, MFSD8, E2F6, ACY3, OSGIN2, TMEM98, RALGPS2, IQCK, ALKBH3, WWC2, CSNK1G3, GPC6, YIPF5, FOXD1, EPHA10, DIP2C, DOCK6, FAM135A, ITPR3, KRT75, RAPH1, BICD1, PHPT1, PTPRG, MKKS, NCBP2, TRIM44, PUS7, ANO3, AK4, ELOVL4, GNL1, SLC7A5, C12orf75, KRTAP15-1, KAZN, RNF133, RPL23, ECM1, RIC8A, LOC389831, POLN, WDR35, COL18A1, UNC5B, ZNF165, MORF4L2, GPR158, USP36, PLXNA1, ANKRD31, KRT79, TNFRSF21, STAMBP, TPM1, DNHD1, PCSK6, NAGPA, RECQL, PPP2R3A, NAA25, KRT6A, CKB, SMARCD1, CAMSAP2, BARHL2, EIF2A, DZIP1L, DNAJB6, SH3RF3, TMED3, NFKBIE, PHLDA2, NRG3, IFT56, SNX29, SPEF2, ZFAND3, RUFY3, LMLN, PLCB1, COA5, CCNC, CPE, KRT14, PHYHIPL, NOL4, KRT7, ESX1, FNDC8, NDFIP2, SELENOM, NOS1AP, SLC25A17, RAB3IP, IMPG1, AKAP12, MAP1B, GALNT18, BDKRB1, ATP1B1, KIF26B, TRO, POFUT3, ATF5, SOD2, HIPK3, PEX13, KRT83, SENP5, CIART, ADD1, BMPR1A, ZC3H11A, KRTAP12-2, SIPA1L3, ESYT2, LRRN4, COX20, RNF217, SNRPB2, RASAL2, THG1L, FBXO22, PFKFB1, DLAT, DCAF13, ASXL3, GSTA2, ASCC3, CCDC47, SBSPON, ZFHX4, ZNF586, SCML1, CEP15, MLLT11, ZNRF1, DEFB119, RABGGTA, ARHGAP32, PIR, MICU3, MYL2, ABCF2, CAMK2D, RAD50, ATP11B, RAB40B, CSMD2, IFT70A, CGRRF1, RGS12, MTCP1, MT1M, CD80, SIAE, TMEM267, MAGEA1, RTP1, S100A14, SLC16A2, CEMIP, RBM7, MINDY2, GPR180, ERVW-1, WHRN, E2F5, GOLIM4, HAPLN1, NTMT1, MAP3K7CL, KCNRG, TFAP2A, AK5, TSPAN8, EGFLAM, DHX40, ZNF750, SCGB1D2, AHRR, TBCD, RSF1, HOXA5, ZBTB26, TSPAN13, CTDP1, MED21, CASK, FBXO25, SNURF, USP40, ASB1, ANAPC10, ALG10B, MLPH, TAGLN2, SLC22A25, C2CD2, TP53RK, PAPOLA, IFT81, UST, ZBTB38, CDC50B, KNOP1, TIGAR, DEFA6, GCHFR, DIS3L2, TTC3, VHLL, INHBB, MAGI3, AANAT, GYPE, PYM1, SYT15, NOL10, SEC62, LMO7, CCL26, TCIM, CALD1, DLG1, PDE4D, ZNF770, AXIN2, ZNF827, HOXC9, PLK2, TEF, MAGEA2B, TP53INP1, DNER, OR2A25, RRN3, DCLK1, OR1Q1, GJB2, ERCC8, FOXD2, COL27A1, GSTT4, HINT3, IL1RAP, RALGAPA1, FAAH2, C19orf33, SCUBE3, LONP2, CRY1, ATCAY, LSAMP, CFAP57, SAMD8, CLDN4, TIMM50, ARHGAP21, TFB2M, GSTA4, MYCL, UBE3C, NLGN1, RXFP4, DPPA2, TMEM51, ASCC1, SNCG, HIP1R, DZIP3, CSAG2, GRHPR, GALNS, DCBLD2, IL17RB, CCDC50, PPFIA1, TFAM, TANC1, KIAA1549L, MME, TTC23, NLE1, FAM174B, UBXN4, HAUS7, MYO1B, CCN1, SLC39A13, ANKRD6, SPAG9, MED6, DLGAP4, DDX6, DLG5, PXDN, ZNF875, MCCD1, BNIP3, IDS, CSNK2A1, CEP89, TNKS, FER, DCUN1D5, ZNF765, C2CD3, FAM114A1, NSMCE3, SLC25A48, KCNIP3, MDM2, ACP2, PTN, UMPS, ZC3H12D, MYNN, NOB1, ZNF623, TRIL, MON1B, FAM110C, AHCY, NDUFAF2, WNT5A, HS6ST2, RPS6KC1, RGS1, HOXC8, CHD7, EGFL6, DVL1, SCGB2A2, PAFAH1B3, PARVA, GRAP, SAMD12, ZNF609, AJAP1, OTOL1, KAT2A, SCAMP1, CPZ, SYNM, TMEM263, USP31, ERC1, TYW5, ZNF277, PDZD8, KRT8, GPHRB, MKRN3, GATC, MRPS23, AP1S1, DNAH7, SPDL1, SMAD3, AKAP1, ZNF232, GPAT4, ZNF251, EPS8, SEMA3C, NISCH, DPY19L4, OSTM1, LRRC8B, ANGEL2, ACOX1, UBQLN4, PTGFRN, RASSF8, GLRB, ZFTA, FXR1, COG1, WDR12, TRIM37, AVIL, NXNL2, FBXO11, HEATR9, MAGEF1, ALDH5A1, TMED7-TICAM2, PPIL4, SPATS2L, REN, VPS45, LAMA5, ROBO1, PCBD1, SH3YL1, MYOM3, TNFRSF11A, NSF, PLEKHF1, SMC1B, MTFR1, KRT33A, PATZ1, UNC80, SLC25A23, TCEAL1, CALU, CLIC4, DDX10, HEMK1, SPRY4, UBE3D, PTPRH, EIF4G3, CBX1, ADAMTS4, BRMS1L, CRABP2, MIPOL1, CAPS2, INF2, TRAPPC6A, IGDCC4, DUSP19, NOL7, CD109, KCNK1, TRIM27, POP7, PYGO1, PITPNB, BOD1, AIP, KYNU, C19orf12, PRRG1, PEX2, IPPK, UBTD1, LRIG3, KCNS3, MAPT, NUDT9, PCDHB10, MFSD2A, SLC12A1, STEEP1, FREM3, SKP2, TIPARP, FZD6, SREK1IP1, DLEU7, ATP6V0D2, FETUB, PTPN1, NTN5, POSTN, ERCC2, METTL1, OAS1, DERL1, CCDC85A, PIAS2, SLC12A3, TXK, C22orf23, PPEF2, ACOT2, KIAA1217, PTGR1, NRP2, AFG3L2, PLOD2, ZNF37A, B3GALT5, AADAT, ARID1B, OXA1L, ZC3H8, SH3BP4, FITM2, NEUROG2, JADE2, RCN1, HECTD1, DSG3, SECISBP2L, PRR16, LIMCH1, USP34, ZBED8, CYP4B1, EPB41L4B, ZNF302, HLCS, DNAH5, PXT1, JAG1, GOT1, C1QTNF3, CARNMT1, KDELR2, PSG8, TNFSF15, SLC30A7, LPP, RBM20, PRTG, ZBTB9, STK36, ASS1, CCDC74B, FAR1, PRKAA1, TIGD4, NR1D2, SGPL1, C1orf115, RPF2, LRRN1, LARP6, SGCE, PLXDC1, RGS13, NHS, RNF152, ZNF211, ARFGEF3, TMEM185A, FUT8, USP53, ZIC5, PSAT1, MAP4K3, SYNJ2, SLC11A2, TAF15, SPRED2, RIF1, TMBIM1, PJA1, PDE1A, MRPL38, GEMIN4, F2R, IFT46, KICS2, ZDBF2, SLC1A1, MEOX1, SHROOM1, ATP11A, PDCD6IP, TTC9, LONRF2, CSNK1G1, GPNMB, SPRED1, CNTNAP5, HES1, ARHGEF10, LDLRAP1, BNC2, UACA, RAB8A, DOK5, PSMD12, MRPL30, MARK1, PRND, MISP, NSRP1, TMEM53, CFAP68, CA12, EVC, TRAF4, TSHR, ROR1, YTHDF1, TRIM47, KRT19, DIPK1A, PLSCR2, GPD2, OTUD6B, CFAP100, VWA8, NELFCD, ZNF286A, MAP3K13, ZNF625, KDSR, ZCCHC10, EDEM1, KLC1, PAFAH1B1, METRN, PPA2, ATP1A4, TP53, LY6G6C, PATJ, ABCA1, OSBPL7, RAN, TNRC6A, RIN2, DBNDD2, SLC39A14, NLGN4Y, TMEM45A, EVA1A, MRPL45, POLR3E, TAX1BP3, TXNDC12, KIAA0319, GPRC5A, SEPHS1, XIAP, ANKHD1, ZFP3, VN1R4, SNAPC1, ZNF568, RHOD, NFE2L1, PPP1R9A, SEC24C, COL16A1, WDR5, FGF12, RAB4B, NAXD, CHRM3, PRLR, MCFD2, PRRX2, BPIFC, PSKH2, IL32, SLC25A33, PIK3CA, EPC1, H2BC21, ZGPAT, VEGFA, SLFN5, NOL9, STRA6, OGN, RIC3, RABEPK, SRGAP1, WDR73, DUSP16, SETD7, GXYLT2, CHST3, OR51Q1, EXD2, UBE2Q1, SETDB2, SIX4, NHERF2, CDH3, IKZF3, POLR1F, ZNF704, RETREG3, KRT20, TMEM14A, USO1, MAPKAPK2, RAB15, SQLE, CBS, B3GALNT2, FHOD3, BHLHE40, PKD2, CNN3, SUSD4, CDKN2B, ADAM10, THAP9, AHI1, POMT2, KRR1, AGK, DST, ZNF711, KLHL24, PCSK7, BDKRB2, PFN2, OXR1, ATF7, AFG2B, ADAM12, PGLYRP4, EFNB1, ELAPOR2, OCRL, R3HCC1L, PCDH20, PALLD, PRELID3A, DMTF1, MANEA, PTPN4, MLLT3, RPAP3, OSBPL3, PPFIA2, ZNF160, FN1, CCNG1, PLGRKT, TMEM200B, PHAX, ATG13, NPM3, ALDH1A2, CFAP221, PLRG1, HOOK1, ST6GALNAC2, PAFAH2, RANGRF, UCHL1, EFCAB7, SLC26A2, SCAND3, HTN1, ST7, CD320, ZNF57, NECTIN3, UQCC6, SLC39A1, CCSER2, IPO7, MTUS2, PDP1, ACBD6, NKAIN2, DNMBP, PTPRF, TRPC6, ZNF585B, DPH2, TMEM184B, PCDHA11, SLC9A3, TMEM25, PLEKHA5, RPL28, DFFA, ZCCHC14, STXBP4, HSPA14, COPB1, EFNA4, ADAMTS14, PCF11, NKD1, FAP, PRMT1, FAM169A, MRPS30, BLTP3B, C1orf116, CCK, HACD1, RNF6, FAM91A1, ITPRIPL2, ZNF808, ST6GALNAC4, ERCC4, PTCD1, CDC50A, TPCN1, TNFRSF13C, ABHD12, HNRNPL, FGF2, ADGRA3, AAMP, PHB1, PLG, VAV2, MTMR9, NDUFS4, FAM24A, USP25, AKR1A1, LCLAT1, PPP4R4, CISD1, TMEM132A, PDE11A, KIAA0408, PVR, SGPP2, LIF, SLC4A9, MAP3K2, PRPH, DDX3Y, WWC1, ATP6V1E2, BTN2A2, HASPIN, PAWR, RTF2, FADS1, TENT4B, RAB40C, ETS1, SEC23A, TUBGCP5, SPON2, TEAD4, CXXC4, USH1C, LCE2B, PMAIP1, BDP1, PTGFR, CCNL2, SHARPIN, RGPD2, IFFO2, ZNF404, ZNF112, TRIP13, DUS4L, TTC33, ZNF140, SLC2A11, IFT80, THADA, TAF9, FOLH1, CLCN5, RCOR3, SLITRK6, SRGAP3, ETNK1, AHCTF1, DBN1, CTSK, PAGE2B, SGK1, TMEM200A, PEMT, DOC2A, KANK4, PRKD3, LOXL2, SERPINE2, FBXO21, LYPLA1, DCAF4, PLEKHH1, POU2AF3, ZNF33B, PON2, GBA2, MTOR, ENPP5, CNTNAP2, TSLIG3A, TBC1D31, COL4A4, PPARGC1A, ZHX1, SEC14L3, ITGB1, SFT2D2, ARMH3, LAMB3, CHRDL2, COQ6, PPIL6, TRIM26, IL6, AP5Z1, IMPACT, PRUNE1, IQCF6, EPHA8, PSMC2, ZNF674, DCAF10, SLC39A6, MYOF, UNG, VASN, PTPN11, PABPC5, HPCAL4, PHAF1, PDE10A, MGAT5, LMBRD2, ACAD8, APOL6, ZNF518A, DSC3, NUDT14, DPYSL3, FILIP1, NHLRC2, RPGRIP1L, COPS2, INPP5A, UTP23, NPC1, MAGED1, PDCD2L, GLI3, USP43, MIA2, P4HA3, MIGA1, OSGEPL1, DDIT4L, KRTAP5-9, ABL2, MTUS1, BMS1, KCNC1, MTMR1, ADGRG5, STRIP2, PGRMC1, TCEA2, SLC45A1, RADX, NUDT12, IGSF3, IL22RA1, KRT16, SYT12, CDS1, CGNL1, WWTR1, DTX3L, MAN1A2, VDAC1, SAA2, PFKP, NUP35, GOLM1, ALDOB, SLC6A15, BAMBI, HNF1B, ZPLD1, WLS, EEF2K, MTHFD2, SPICE1, EIF2S2, RIOX2, CEP70, URB2, BZW1, ARMCX6, LYPD1, SEMA4C, FAM107A, POFUT2, NFKBIB, MTRF1L, UGGT2, C14orf132, TRIM59, FBXO39, AKAP13, GRAMD4, DEFB118, PLEKHA4, PDCL3, SKIL, ACTR10, RHOQ, DNAJC21, STEAP1, LMAN1, SHISA2, PRORP, MRRF, VASH1, DNAAF2, EIF2S1, CNOT2, RBM24, YKT6, SPRTN, DOCK4, TMEM161B, ACAP3, KRT17, MEA1, XAGE1A, AQP11, NPFFR2, EIF4H, GIPC1, RBMY1B, TRAP1, MTCL1, TOMM40, GOLGA5, GTF2IRD1, PLCB4, NECTIN4, ANGPT2, POLR1A, FRAS1, BARX2, DRC4, CLOCK, ZNF462, TCF12, BBX, DDAH1, TYSND1, NUP93, TMTC3, UTP4, LAMA3, ARL15, XKR5, JCAD, TAOK1, CGREF1, GSDME, AIDA, EDC3, ICA1L, ERO1A, FXYD3, KRTAP4-4, PIK3R3, BCAR3, GAREM2, COPS7B, TRIM29, NMD3, IL6ST, GOLM2, MPRIP, CAV2, ATP13A3, EDIL3, GNAL, DOK7, FANK1, RNASEH1, CELF1, SPATA31A1, THBS1, USHBP1, HSCB, NAP1L2, MED28, PRKCG, MTX2, HUWE1, LYPD3, ZNF229, ELOB, PTPN21, ZMIZ2, ALG12, PBX1, TRARG1, CHML, PAPSS2, VCF2, ST7L, SCRN1, CDK8, CCN4, LAMC2, IGSF10, FAM111B, VSNL1, SYAP1, SLC71A1, ELOC, MAPK8, C1orf52, PCDHB2, MGAT5B, GOT2, SKIC3, TTC7B, ECT2, KLRC3, CAMTA1, BNIP1, PEX3, RBP1, SS18L1, ALDH7A1, XPOT, GJA1, SNAI1, GORASP2, NLRP2, TCAF1, JPH1, ANKRD60, KLK11, ADARB1, LPAR3, ARHGAP11A, YAP1, DHRS2, RP1, CEP97, MYO10, HACD3, FASTK, PGAP1, MAPK6, ELAVL4, KLHL42, DENND2A, GRAMD2B, CHST10, SCAI, SLC35A5, ZNF507, PRDM15, RSRC1, LYG2, CC2D2A, FAF2, ZNF146, PLPPR4, PDZRN3, WDR19, EXPH5, SRPK2, ADAM19, GTF2IRD2, KCNJ14, OVOL1, IFI27L1, ITGB3BP, NUDCD1, LRRC8E, P4HA2, SH3PXD2B, PPP1R1C, ZNF410, ZNF669, TLL1, MYOZ3, GNGT1, NAA35, CALN1, AJUBA, COLEC10, PXDNL, OR10T2, ANGPTL2, FAT1, CUL1, COX11, TRIM2, CLASP2, MAK16, ACTR6, CNPY2, AKTIP, SMAGP, CAMK2N1, ZNF415, ZNF331, KCNMB2, TM4SF4, YWHAE, ZNF791, RAB12, RFLNA, HDAC3, SERGEF, ARHGEF5, TATDN1, XPNPEP3, SPOCD1, IPO13, C1orf21, GFRA1, SOX2, DYNC1I2, NR5A2, SLC25A29, TRAF3, PHF19, TRPM7, CLPX, AFDN, ZNF275, PLEKHG4, MFF, CEP128, NIFK, BRPF3, INAVA, MEAF6, FBXO16, TNFRSF12A, IFT43, MIMS1, FUT9, PCDHB5, FDX1, SPINK1, SLC4A7, LMOD3, NIPSNAP1, UBE2D3, CXCL2, GFPT1, PIGP, NPEPPS, MFGE8, PLAU, LRRC56, SLC35B3, ZNF614, NME9, SOCS4, GDF9, GPRASP2, L3HYPDH, PFKFB3, CLCA2, KCTD15, KIF3A, ADAMTS5, SHLD2, DCTN6, SLC9A2, MLF1, SMIM13, BAG3, ABCE1, JADE3, LAPTM4B, OSBPL11, ZNF230, ZBTB21, EHBP1, SCG5, ZNF383, F7, ACKR3, NFE2L3, TGM4, COCH, MTHFD1L, FANCI, NPAS4, DLX2, RND3, TYW3, HS3ST3A1, LOX, DEFB127, CTSV, BCL2L12, FUZ, ELP5, PPP1CB, GLS, ZNF525, FAM110B, PHTF2, TRMU, WDR3, HOXB3, SAMD4A, FKBP4, GDAP1, METTL18, NEU1, LRGUK, HOOK3, SLC4A11, MRPL17, GLOD5, SUFU, PLA2G2F, STEAP2, SYNPR, GCG, DNAAF4, FOXA1, POFUT4, GSTT2, P3H3, METTL5, KDELR3, ZMYM1, CCDC102A, POLR2K, COL4A2, ZIC1, UCKL1, CDK10, HOOK2, CAPN8, ABCC4, TOM1L1, MREG, HEY1, CDC42BPA, UPP1, ONECUT2, SMARCE1, IDH3A, DOLK, PLEKHA8, TAS1R1, ORAI2, PPT1, SLC9B1, PHLDB1, ABCC2, AFAP1, SHMT1, PRKAR1B, GMPPB, SYBU, ATM, RMP64, CLIP3, SULF1, MPHOSPH6, ACSL3, PARN, RBPJ, ACY1, STC2, NME7, NHERF4, LGSN, BTBD7, CYP3A5, SCARB2, DNAH14, PCDHAC1, CIMAP1C, CDC20B, DGCR6, OLA1, PPP1R2, URM1, PRDM9, SAA1, TSPAN6, RGS3, KYAT1, SCHIP1, CBLC, MPZL1, POGLUT2, PCDH9, WASL, DGKA, NANOS1, SALL1, TCP1, HOXA13, STRN, DYRK2, NCKAP1, LRP12, INTS12, GULP1, POFUT1, PCDHB15, MAGT1, COL5A2, SRP68, LETM1, ODR4, DHCR24, AARS1, CXCL5, CYFIP1, GSTM3, SERTAD4, SLC29A3, MMP1, TGFB2, DDX19B, CYTH3, TPBG, PDE4DIP, FTCDNL1, CD70, NACC1, CFAP36, DYNLT3, ABCF3, TPM2, GALNT10, RTKN2, GPT2, RND2, MRPL36, H2AC15, CERS3, B3GNT9, PI4K2A, ESF1, EPB41L1, FARSB, UBAP2L, DCBLD1, ZFP90, ATPSCKMT, NDUFB10, ZNF608, PTCHD1, AOPEP, MID1, SERPINH1, CYP26B1, NOP56, PGM3, ALDH1A3, POLR2H, HES2, BCAS2, CDC37L1, GNPDA2, MDM4, ITIH2, FBXO17, CLN3, EYA2, TSPAN12, FGFR2, ZNF689, CIBAR1, FRYL, TMCC1, MED17, STXBP6, RMDN2, CRYZ, INSIG1, PMEPA1, ZKSCAN3, MYO1D, WDFY2, BBS12, PLAGL1, BPTF, BPNT2, MRPL3, ANK3, EWSR1, NDC1, EXOSC5, ARHGAP44, USH2A, ADAMTS9, WARS1, MAPDA, CTAGE1, FGGY, TRIML2, CRYBA1, TGFB3, ZFP41, SLC35G1, TENM2, TPO, COQ10B, NT5E, FGD1, IAH1, CLDN12, NPTX2, AKR1B10, FKBP10, IMP4, SARNP, G3BP2, CMTM4, MSANTD2, CREB3, INHBA, BEAN1, TIMM22, DYRK4, CLDN16, RIOK2, NUAK1, RNF213, TWF1, CXCL6, SLC38A1, ITIH5, TOR1AIP2, PLAC1, SRPK3, CTPS2, CBR1, TIGD6, PRDM16, CMKLR2, CAPRIN1, SPOCK1, DCAF5, PELO, NCAM1, TPGS2, EMP2, EMC1, RASEF, RPL31, BOD1L2, CAV1, FAM133A, LRRC1, GNPNAT1, FOXP4, NTSR1, CFAP61, RNF212, SDHA, MBP, POMGNT1, CTHRC1, SEMA3E, TMEM38B, EDN1, ZNF658, MRPL50, KLHL5, TBC1D2B, CPD, DNAJA4, LGR4, SLC35F2, RYR1, ITGAV, UBXN11, SPIRE1, ALG1, SPSB1, C18orf54, PINX1, LSG1, DCUN1D2, ANXA9, KLHL11, COQ3, GOSR1, CNIH3, TRIM3, TACO1, GTF3C3, FNDC3B, FGF1, PDCD11, ENTPD4, BMI1, DNAJC11, TUBB3, TMEM223, SLC25A36, ELAVL3, CUL4B, WFDC2, PPFIBP2, SNX25, IRX2, ERICH5, FAAP20, TRAPPC9, FBXO45, MBNL2, FAM181B, BET1, CTBP2, IGFBP3, RAB11FIP4, HSD17B7, AGRN, RAP1GDS1, ZKSCAN4, RPL7L1, ERLIN2, CACNG7, SUCLA2, ADK, TJP1, AMOTL1, SMIM29, NTPCR, SMYD2, MIF4GD, EXOSC7, ZNF420, PRPF19, FKBP14, STIM2, PITX2, FAM3C, TMEM106B, ASB5, CDH6, NAV1, SLX4IP, MMACHC, MYL6B, VSTM4, TANC2, SPP1, GNAS, NCK1, TRIP6, CFL2, SLC30A5, TOGARAM1, ISOC2, JMJD4, SDC4, SPAG1, TMED5, PDLIM3, RALGPS1, PDZD11, S100A13, TBCE, MEAK7, GSR, HHIP, DHX57, IKBKE, THAP2, RGS7BP, MFAP4, POPDC3, ZDHHC9, MACROH2A2, DYNC2H1, THEM4, ARL1, SOX17, FKBP9, ZNF248, TMEM97, DHX33, SLC35G2, PTTG1IP, TRIO, PADI2, THUMPD3, GOLGA8A, TCFL5, SRD5A1, CCDC85C, MTAP, KCMF1, MECOM, THAP10, PRKDC, HOXA3, COQ7, SCD, ABHD17C, GJB6, PDCD2, RORC, ERI3, DRC8, NUP153, MTMR2, ZNF263, AKR1E2, RNF19B, KRT26, TMPRSS13, MRPL4, PKIA, MELTF, ANO1, BLMH, CCDC54, ZFYVE16, DDR1, TWSG1, SNX7, CAPN13, BMP7, AMOT, MTCH1, RABL3, LRP2BP, DIAPH3, NDUFAF4, TTC5, BYSL, SUCLG2, DRAM1, ZNF839, CHM, SMIM14, APPBP2, STARD10, COPRS, BMAL2, RHBDF1, USP27X, PRICKLE4, TTLL6, AHNAK, MAP9, ICMT, VPS53, UQCC1, SKI, CSHL1, PLS3, ZZZ3, CCNYL1, NPTX1, PTK2, PCK2, SC5D, OSBP, PCYOX1, FZD7, SERTAD2, GNL3, MAGEA12, FDPS, HSFY2, CFAP47, TRIB3, MMS22L, ITGA2, HOXB6, SPDYE1, ANKS6, LSM11, LAMB1, PTPRD, NEUROD1, IRS1, NAB1, CYCS, MED27, IMMP2L
